Gene lists read by software from the paper's tables and supplementary files (Rummagene). Names were converted to human gene symbols, whatever the organism studied; row order is not kept.

Genes (14): CDH13 PTEN CDKN2A CDH1 APC RUNX3 MLH1 WIF1 MGMT RASSF1 FHIT RARB SFRP1 DAPK1
Column: srep08897.pdf-1-Table_1_Characteristics_of_14_genes_among_smoking_behavior

Paper: PMC4354004
